Source: Rummagene, which extracts columns of genes from supplementary tables. Genes are given as human symbols even where the study used another organism, and not in the table's order.

Genes (36): AKT2, ANKFY1, AP2M1, ARAP3, CAPN2, CYTH1, DAPP1, EPN1, GGA1, GSN, INPP4A, INPP4B, KCNJ11, KCNJ6, MTMR3, MTMR4, MTMR7, MTSS1, MYO10, NUMB, PHLDB2, PI4K2B, PIK3C2G, PIP4K2C, PLEKHA2, PLEKHA3, RDX, RPTOR, SEC23IP, SEPTIN5, SGIP1, SOS1, SYNJ1, TIAM1, UHRF1, VIL1
Column: fnmol-12-00208.nxml--Gene_name

Genes (49): FIG4, INPP4A, INPP4B, INPP5B, INPP5E, INPP5J, MTM1, MTMR1, MTMR14, MTMR2, MTMR3, MTMR4, MTMR6, MTMR7, OCRL, PI4K2A, PI4K2B, PIK3C2A, PIK3C2B, PIK3CA, PIK3CB, PIK3CD, PIK3CG, PIP4K2A, PIP4K2B, PIP4K2C, PIP5K1A, PIP5K1B, PITPNA, PITPNB, PITPNC1, PITPNM1, PITPNM2, PITPNM3, PLCB1, PLCB2, PLCB3, PLCB4, PLCD1, PLCD3, PLCD4, PLCE1, PLCG1, PLCG2, PLCZ1, PTEN, SYNJ1, SYNJ2, TPTE2
Column: Table_1.XLSX-Sheet1-Unnamed_1
Caption: kinases has been described that show selectivity based on the above criteria (Table 1, **Supplementary Table 1**)  Click here for additional data file

Paper: PMC6716428
